Paper: PMC11154999
Source: Rummagene, which extracts columns of genes from supplementary tables. Genes are given as human symbols even where the study used another organism, and not in the table's order.

Column: 12711_2024_Article_912.nxml-Table_3-Gene
Genes (8): ATP6V1C2, CCDC196, CHI3L2, CPXM2, FAM184B, MEGF11, MS4A3, PTPRO

Column: 12711_2024_912_MOESM6_ESM.xlsx-addFile3_de_sign-gene_name
Genes (572): AARS2, AASS, ABCB10, ABCD4, ABHD4, ACAP2, ACBD6, ACKR2, ACOT2, ACP1, ACVR1, ACYP2, ADAMTS13, ADGRA3, ADGRG6, ADGRL1, ADPRH, AGFG1, AGRN, ALG1, ALG12, ALS2CL, ANKH, ANKRD1, ANKRD39, ANO3, ANXA1, ANXA9, AOC1, APELA, APOC2, APOC4, ARHGAP29, ARHGEF5, ARIH1, ARPC1B, ASPA, ASPHD2, ASPN, ATAD2, ATL2, ATP10D, ATP5PB, ATP6V1C2, ATP7B, ATP9B, ATXN2, B3GALT2, BAK1, BBS2, BBS4, BCAM, BCL7A, BGN, BHMT, BIN1, BIN3, BLOC1S5, BORA, BRF2, C1orf53, C2, C3, C6orf52, C7, CA13, CABYR, CADM1, CAMKMT, CAPN15, CAPN8, CARD6, CARHSP1, CASP4, CBY1, CCDC196, CCDC3, CCDC42, CCL21, CD55, CD58, CD70, CD80, CDA, CDC42BPA, CDC42BPG, CDC42EP5, CDH17, CDH2, CEACAM19, CELF1, CELSR2, CEP192, CEP295, CEP57L1, CERKL, CES1, CES3, CES4A, CFLAR, CGNL1, CHI3L2, CHP2, CHRDL1, CIDEB, CKB, CLPX, CLRN2, CMC1, CNGA2, CNOT9, COL14A1, COL15A1, COL27A1, COL28A1, COL5A1, COL8A1, COLEC11, COLGALT1, COLGALT2, CORO1B, CPEB2, CPQ, CPXM2, CROT, CRP, CSAD, CTSB, CTSV, CTSZ, CX3CL1, CXCL12, CYP11A1, CYP4B1, CYP4F2, DCUN1D5, DDIAS, DDX10, DEGS1, DENND1A, DENND1B, DGKG, DHPS, DHRS3, DLK1, DOCK6, DPH7, DUSP10, EBF1, EBP, EDRF1, EFEMP2, EFHD2, EHF, EME1, ENPP5, ENTPD7, EPB41L3, EPS8, ERF, ERI1, ERMP1, ERN1, ETV5, EVC2, EVL, EZH2, F12, F2, F8, FABP1, FADS3, FAM117A, FAM174B, FAM184B, FAM217A, FASN, FAT1, FBLN5, FBP2, FBXL14, FDPS, FGA, FGB, FGD5, FGFR1, FGG, FHIP2A, FKBP15, FLRT2, FMO1, FMO4, FOLR1, FOLR3, FOXF1, FRS2, GALNT14, GALNT2, GALNT7, GAN, GGPS1, GLCE, GLRX, GNPTG, GORASP1, GP1BA, GPKOW, GPRIN3, GPSM2, GPT2, GPX3, GSPT2, GSTM3, GSTP1, GSTT2, GTF2H5, GTPBP6, GUCY1A1, GUF1, GUSB, GXYLT1, HAGHL, HAND2, HAP1, HAPLN3, HAUS5, HDGFL3, HEMK1, HEXA, HIPK2, HIRIP3, HMGN5, HOOK1, HS6ST1, HSDL2, HSPA13, HSPA6, HSPB8, HTR6, HTRA1, HYI, IAH1, IFT27, IGFBP2, IGFBP3, IGFBP5, IGSF3, IKBKB, IL10RA, IL13RA1, IL17B, IL18, IL1R2, IL23A, IMPA1, INHBA, INMT, INSR, INTS1, IRAK3, IRX3, ISG15, ISM1, ITGA1, ITGA9, ITGAD, ITGAV, ITIH5, ITPRID2, ITPRIP, KANK2, KAT2B, KATNBL1, KCNIP3, KCNT2, KCTD12, KDM1B, KDM8, KIAA1191, KIF13A, KIF23, KLF16, KLF5, KLHL36, KLHL5, KLRB1, KRT19, LCMT1, LEPR, LGALS2, LGR5, LIG1, LIMA1, LIMD1, LIPH, LLPH, LMOD2, LPP, LRATD1, LRP2, LRP6, LRRD1, LSM5, LTBP3, LTF, LUM, M1AP, MAGED1, MAN1A1, MAN2A1, MAP2K5, MED1, MED13, MED6, MEGF11, MEGF6, MGST1, MIEF1, MIOX, MKRN2, MLIP, MMAB, MMP11, MMP14, MMP7, MPEG1, MPZL3, MRM2, MROH1, MS4A3, MS4A8, MSI2, MTBP, MTHFD1L, MTHFR, MTMR9, MYOM1, MYOM3, MYZAP, NBR1, NCF2, NCOA2, NDN, NECTIN1, NEFH, NEIL2, NET1, NFKBIZ, NFYB, NGEF, NHSL2, NHSL3, NIPA2, NME1, NPNT, NRP1, NSD2, NSD3, NUDT18, NUDT9, NUFIP2, NXF1, OGN, ORC6, ORM1, OSBPL6, OSMR, PALM2AKAP2, PAMR1, PANK3, PAPSS2, PAQR3, PAQR5, PAWR, PBXIP1, PCBD2, PCNX1, PCSK5, PCSK7, PDCD2L, PDE4DIP, PDE7A, PDE8A, PDXK, PDZK1IP1, PEAK1, PHLDA1, PHLDB1, PHYH, PIGR, PIK3CB, PINK1, PIP4K2B, PKD2L1, PLA2G7, PLCD4, PLCL2, PLCXD1, PLEKHH3, PLG, PLIN4, PLOD2, POLR2D, POPDC3, PPFIA4, PPID, PPM1K, PPP1R18, PPP2R5B, PPT1, PPTC7, PRAP1, PRDM11, PRLR, PRODH, PRRG3, PTGES, PTGES2, PTPN18, PTPN3, PTPRJ, PTPRO, PYROXD2, RAB26, RABL2B, RAC1, RAD54L2, RALGPS2, RAP1GAP, RAPGEFL1, RASEF, RASL11B, RB1, RBFOX2, RBPJ, RCE1, RGS16, RHBG, RHOBTB3, RIC8A, RNF181, RNF19A, ROBO2, ROGDI, RPS6KA2, RPS6KC1, RRP9, RTL5, RTN4RL1, S1PR3, SAAL1, SAMD11, SCARB1, SCRN3, SDC4, SEC14L3, SEC16B, SEMA4B, SEMA6D, SERINC5, SERPINB6, SERPINB8, SERPINE3, SGCE, SH2D3A, SH3BP5L, SIAE, SIPA1L1, SIPA1L3, SLC10A7, SLC12A4, SLC13A5, SLC19A2, SLC22A16, SLC25A44, SLC25A46, SLC27A1, SLC2A4RG, SLC4A4, SLC5A12, SLC68A1, SLC9A5, SLCO3A1, SMAD3, SMAP2, SMPDL3B, SNCAIP, SPON1, SPRY4, SPSB1, SPTAN1, SPTBN1, STAT2, STK10, STK24, SULT1E1, SULT2B1, SUSD6, SYT6, SYT7, TAFA4, TBC1D2, TBPL1, TCAF1, TCAIM, TDRD6, TEAD1, TENM3, TEX12, THOC1, THRSP, THY1, TICAM2, TIPE3, TLE2, TM6SF1, TMED6, TMEM102, TMEM131, TMEM14A, TMEM150A, TMEM176A, TMEM176B, TMEM220, TMEM237, TMEM43, TNFRSF6B, TNKS, TOX2, TPH1, TRAM2, TRIB1, TRIB2, TRIB3, TRIM25, TRIM45, TRIM68, TSPYL2, TTBK1, TTC17, TTPAL, TTR, UBE4A, UBXN7, ULK1, UNC5C, URB1, USE1, USF3, USH1C, VANGL1, VAV3, VPS33B, VSIG4, WBP1, WDFY1, WDR35, WDR41, WDR5, WDR91, WWOX, XDH, YES1, ZFAND2A, ZGRF1, ZHX3, ZMYND19, ZNF184, ZNF185, ZNF217, ZNF300, ZNF660
